Paper: PMC10243154
Gene lists read by software from the paper's tables and supplementary files (Rummagene). Names were converted to human gene symbols, whatever the organism studied; row order is not kept.

Column: JCMM-27-1523-s001.xlsx-Proteins-Gene_ID
Caption: elution LC–MS/MS (Figure 4A). The newly identified interaction partners of RNF12 included EGFR (Tables **[Link]**)  TableS4  Click here for additional data file
Genes (201): A2M, ACTB, ACTBL2, ACTC1, ACTN4, ACTR2, ACTR3, ALB, AMOT, AP2A1, AP2A2, AP2B1, APCS, ARF3, ARGLU1, ARPC1A, ARPC1B, ARPC2, ARPC3, ARPC4, ATAD3B, ATP5F1A, ATP5F1B, BRIX1, C3, CAPZA1, CAPZA2, CAPZB, CCT8, CENPV, DBN1, DCD, DDB1, DDX1, DDX21, DDX3X, DDX5, DHX15, DHX30, DNAJC10, DSG1, DSG2, DSP, EEF1A1, EEF2, EFHD1, EFHD2, EGFR, EIF4A2, EIF4A3, EMD, EWSR1, EZR, F2, FBL, FLG2, FLII, FTSJ3, FUS, GAPDH, GNAI2, GNAI3, GNAS, GNB1, GNG12, GTF2I, H1-3, H2AZ1, H2BC11, H2BC12, HBD, HNRNPC, HNRNPH1, HNRNPH3, HNRNPM, HNRNPU, HNRNPUL1, HRNR, HSP90AB1, HSPA5, HSPA8, HSPA9, ILF2, IRS4, ITGB1, JUP, KRT1, KRT10, KRT14, KRT16, KRT17, KRT2, KRT5, KRT6A, KRT77, KRT78, KRT9, LDHA, LGALS3BP, LIMA1, LRCH3, LYN, MACROH2A1, MACROH2A2, MPRIP, MYADM, MYH10, MYH14, MYH9, MYL6, MYO1B, MYO1C, MYO1D, MYO1E, MYO6, NFE2L1, NOL11, NOP58, NPM1, NUP43, PABPC1, PALS1, PARP1, PCBP3, PGAM5, PHGDH, POTEI, PPP1CC, PPP1R9B, PRNP, PSMD3, PZP, RAI14, RLIM, RPL10, RPL10A, RPL11, RPL13, RPL14, RPL15, RPL18A, RPL19, RPL23, RPL24, RPL27, RPL3, RPL34, RPL35, RPL38, RPL4, RPL6, RPL7, RPL7A, RPLP0, RPS11, RPS14, RPS15A, RPS16, RPS18, RPS2, RPS23, RPS25, RPS27, RPS27A, RPS3, RPS3A, RPS4X, RPS5, RPS8, RPS9, SEC24B, SERPINC1, SLC25A1, SLC25A11, SLC25A3, SLC25A5, SLC25A6, SMARCA5, SMPDL3B, SNCA, SNRPB, TCP1, TFG, TIA1, TMEM33, TMOD1, TMOD2, TMOD3, TPM3, TPM4, TRIM21, TUBA1A, TUBA1B, TUBB, TUBB4B, TUFM, TWF1, VIM, WDR36, XRCC5, XRCC6

Column: JCMM-27-1523-s005.xlsx-Proteins-Gene_ID
Caption: TableS3  Click here for additional data file
Genes (108): A2M, ACTB, ACTBL2, ACTR2, ACTR3, AIF1L, ALB, AMOT, APCS, ARHGAP11A, ARPC1B, ARPC2, ATP5F1A, ATP5F1B, BCLAF1, C3, CAPZA1, CAPZA2, CAPZB, CD55, CHCHD3, CRACDL, DBN1, DCD, DDX3X, DHX9, DIRAS2, DOCK7, DSG2, DSP, EEF1A2, EFHD2, EFR3A, EIF4A3, EMD, EWSR1, FLG2, FLII, GNAI3, GNB3, GRN, H2AX, H2BC12, HBZ, HNRNPH1, HNRNPH2, HNRNPH3, HNRNPUL1, HRNR, HSPA5, HSPA8, HSPA9, IGLL5, KPLCE, KPRP, KRT1, KRT10, KRT14, KRT16, KRT17, KRT2, KRT24, KRT5, KRT6A, KRT78, KRT9, LIMA1, LRRFIP2, LYZ, MSN, MYH10, MYH14, MYH9, MYL6B, MYO1B, MYO1C, MYO1D, MYO1E, MYO6, PGAM5, PHGDH, PPP1CB, PPP1R12A, PPP1R9B, PRDX1, RAI14, RLIM, RPL15, RPL27A, RPL4, RPS11, RPS23, RPS3, RSL1D1, SLC25A5, SNCA, TFG, TMOD1, TMOD2, TNNC2, TNRC6A, TPM3, TRIOBP, TRMT112, TUBA1B, TUBB, VIM, YES1

Column: JCMM-27-1523-s008.xlsx-Sheet1-Gene_ID
Caption: elution LC–MS/MS (Figure 4A). The newly identified interaction partners of RNF12 included EGFR (Tables **[Link]**)  TableS2  Click here for additional data file
Genes (118): ACTC1, ACTN4, AP2A1, AP2A2, AP2B1, ARF3, ARGLU1, ARPC1A, ARPC3, ARPC4, ATAD3B, BRIX1, CCT8, CENPV, DDB1, DDX1, DDX21, DDX5, DHX15, DHX30, DNAJC10, DSG1, EEF1A1, EEF2, EFHD1, EGFR, EIF4A2, EZR, F2, FBL, FTSJ3, FUS, GAPDH, GNAI2, GNAS, GNB1, GNG12, GTF2I, H1-3, H2AZ1, H2BC11, HBD, HNRNPC, HNRNPM, HSP90AB1, ILF2, IRS4, ITGB1, JUP, KRT77, LDHA, LGALS3BP, LRCH3, LYN, MACROH2A1, MACROH2A2, MPRIP, MYADM, NOL11, NOP58, NPM1, NUP43, PABPC1, PALS1, PARP1, PCBP3, POTEI, PPP1CC, PRNP, PSMD3, PZP, RPL10, RPL10A, RPL11, RPL13, RPL14, RPL18A, RPL19, RPL23, RPL24, RPL3, RPL35, RPL38, RPL6, RPL7, RPL7A, RPLP0, RPS14, RPS15A, RPS16, RPS18, RPS25, RPS27, RPS27A, RPS3A, RPS4X, RPS5, RPS8, RPS9, SERPINC1, SLC25A1, SLC25A3, SLC25A5, SLC25A6, SMARCA5, SMPDL3B, SNRPB, TCP1, TIA1, TMEM33, TMOD3, TPM4, TRIM21, TUBB4B, TUFM, TWF1, WDR36, XRCC6
